Source: Rummagene, which extracts columns of genes from supplementary tables. Genes are given as human symbols even where the study used another organism, and not in the table's order.

Genes (7): BDKRB1 NOS2 IL33R MAPK14 PTGS1 ITGAL PLCG1
Column: jcm-09-02525.nxml--GAPDHª
Caption: LTAH4—showed up-regulated results, whereas the VCAM1, PLA2G2A and PLA2G10 genes appeared to be down-regulated (**Table 2**)  Results of the differentially expressed genes across the two study groups: Down Syndrome Patients with Periodontal Disease and Implant Rejection (PD+IR+), and Down Syndrome Patients with Periodontal Disease and Positive Outcome of Implants (PD+IR-). (AVG = Average.)PLCG2ALOX5LTA4HVCAM1PLA2G2APLA2G10

Genes (7): BDKRB2 HTR3B PDE4A NR3C1 ITGAM PLCG2 PTGS2
Column: jcm-09-02525.nxml--HPRT1ª

Genes (7): ITGB1 CACNA1C TBXA2R MAPK1 PDE4B TNFSF13B HPGD
Column: jcm-09-02525.nxml--GUSBª

Genes (6): PDE4C CYSLTR1 HRH1 CACNA1D MAPK3 TBXAS1
Column: jcm-09-02525.nxml--A2M

Genes (7): KLK1 CACNA2D1 TNF PDE4D HRH2 HRH3 MAPK8
Column: jcm-09-02525.nxml--ADRB1

Genes (7): KLK2 PLA2G2D PLA2G1B CACNB2 HTR3A TNFRSF1A PTAFR
Column: jcm-09-02525.nxml--ADRB2

Genes (7): IL1RAPL2 PLA2G2A KLKB1 ICAM1 PTGDR CACNB4 TNFRSF1B
Column: jcm-09-02525.nxml--ALOX12

Genes (7): CASP1 PLA2G5 IL1R1 VCAM1 KNG1 KLK14 PTGER2
Column: jcm-09-02525.nxml--ALOX5

Genes (6): PLCB2 LTA4H PTGER3 PLCE1 CD40 IL1R2
Column: jcm-09-02525.nxml--ANXA1

Genes (7): PTGFR PLCB3 KLK15 CD40LG PLA2G7 LTC4S IL2RB
Column: jcm-09-02525.nxml--ANXA3

Genes (7): CES1 MC2R LTB4R IL2RG PLA2G10 PLCB4 PTGIR
Column: jcm-09-02525.nxml--ANXA5

Genes (6): PLA2G10 VCAM1 PLA2G2A PLCG2 ALOX5 LTA4H
Column: jcm-09-02525.nxml--GENE

Paper: PMC7464703
